Gene lists read by software from the paper's tables and supplementary files (Rummagene). Names were converted to human gene symbols, whatever the organism studied; row order is not kept.

Genes (49): AGRP MMP10 RETN TNFRSF1A FABP4 FAS PLAUR CCL3 KLK6 TNFRSF10B CCL4 SELPLG REN GAL KLK11 CCL2 MMP7 TNFSF14 PECAM1 ESM1 S100A12 TEK MMP12 EGF IL18 PAPPA CXCL6 CSTB TNFRSF11B CSF1 IL6 ADM MPO CD40LG CX3CL1 CXCL16 IL16 GDF15 TNFSF10 CCL20 PTX3 IL27 ITGB1BP2 VEGFD CTSL LEP TNFRSF1B RNASE3 CTSD
Column: CTS-16-236-s005.xlsx-ibd_2017-exposure; CTS-16-236-s005.xlsx-cd_2017-exposure
Caption: between 14 protein biomarkers and IBDs. The overall analysis results were shown in Table **S3**  Table S3  Click here for additional data file

Genes (46): GAL GDF15 CX3CL1 SELPLG CXCL6 CCL3 KLK6 VEGFD IL27 MPO RETN CTSL TNFRSF1A SELE CCL4 FABP4 CXCL16 MMP7 TEK AGRP CCL2 CCL20 RNASE3 REN PTX3 ADM S100A12 TNFRSF1B TNFSF14 ESM1 TNFRSF10B TNFRSF11B PAPPA PECAM1 MMP12 MMP10 TNFSF10 CTSD FAS IL16 KLK11 PLAUR IL1RN CSTB IL18 CSF1
Column: CTS-16-236-s005.xlsx-uc_2017-exposure
Caption: between 14 protein biomarkers and IBDs. The overall analysis results were shown in Table **S3**  Table S3  Click here for additional data file

Genes (45): IL18 ESM1 PECAM1 KLK6 CCL20 LEP REN PAPPA TNFRSF10B GDF15 IL16 SELPLG S100A12 MMP10 FABP4 MMP12 PTX3 RETN CXCL16 TEK TNFSF10 TNFRSF1B MMP7 MPO CXCL6 PLAUR RNASE3 ADM CCL2 CTSL CCL3 VEGFD FAS IL27 KLK11 TNFRSF1A CSTB CX3CL1 AGRP CTSD TNFSF14 GAL TNFRSF11B CSF1 CCL4
Column: CTS-16-236-s005.xlsx-ibd_2015-exposure; CTS-16-236-s005.xlsx-cd_2015-exposure; CTS-16-236-s005.xlsx-uc_2015-exposure
Caption: between 14 protein biomarkers and IBDs. The overall analysis results were shown in Table **S3**  Table S3  Click here for additional data file

Genes (45): CCL4 MPO PAPPA CCL3 FABP4 GDF15 CCL2 TNFSF14 ESM1 FAS CTSD IL1RN TEK MMP12 MMP10 RNASE3 ADM TNFRSF10B S100A12 KLK6 VEGFD PTX3 CXCL6 IL6 TNFSF10 CSF1 TNFRSF11B CCL20 CTSL AGRP PLAUR SELE RETN REN IL18 IL16 TNFRSF1A CXCL16 SELPLG KLK11 IL27 CX3CL1 GAL TNFRSF1B MMP7
Column: CTS-16-236-s005.xlsx-ibd_strict_R5-exposure; CTS-16-236-s005.xlsx-cd_strict_R5-exposure; CTS-16-236-s005.xlsx-uc_strict_R5-exposure
Caption: between 14 protein biomarkers and IBDs. The overall analysis results were shown in Table **S3**  Table S3  Click here for additional data file

Genes (47): CCL2 KLK11 TNFSF10 MMP7 FAS IL18 PLAUR CX3CL1 TNFRSF1B IL27 CSF1 FABP4 IL6 CCL20 GDF15 CTSL TEK SELE S100A12 CXCL6 TNFRSF10B REN MMP10 CTSD ESM1 VEGFD ADM MPO PTX3 RNASE3 CCL3 LEP CXCL16 AGRP MMP12 CCL4 GAL PECAM1 TNFSF14 IL16 CSTB RETN PAPPA KLK6 TNFRSF11B SELPLG TNFRSF1A
Column: CTS-16-236-s005.xlsx-summary_ivw-Unnamed_1
Caption: between 14 protein biomarkers and IBDs. The overall analysis results were shown in Table **S3**  Table S3  Click here for additional data file

Genes (65): TNFRSF1B IL6 CD40 KLK11 CTSD MMP3 FABP4 REN TF CCL2 CSTB PTX3 CX3CL1 RNASE3 MPO SELE GAL CSF1 MMP10 MMP12 VEGFD TNFRSF1A HGF CXCL6 TNFSF14 MMP7 PECAM1 PLAUR CTSL IL18 TNFSF10 TNFRSF11B XPNPEP2 CCL3 TNFSF11 MB CD40LG CHI3L1 GDF15 TEK SPON1 CXCL16 TNFRSF10B FAS CXCL1 CCL4 S100A12 KLK6 IL16 AGRP EGF IL1RN IL27 ADM ESM1 SELPLG ITGB1BP2 SIRT2 KITLG HAVCR1 LEP RETN CCL20 PAPPA IL6R
Column: CTS-16-236-s001.xlsx-Supplementary_Table_S1_instrume-Table_S1_IVs_selected_for_measurements
Caption: The complete information on the selected IVs for individual measurements are shown in Table **S1**  Table S1  Click here for additional data file

Paper: PMC9926074
